Paper: PMC4312238
Gene lists read by software from the paper's tables and supplementary files (Rummagene). Names were converted to human gene symbols, whatever the organism studied; row order is not kept.

Column: v1.xml-Table_1-Gene_name
Genes (23): CD44 HMGA1 FLNA S100A11 ANXA6 ACTA2 MAP1B RAB1A ANXA3 ANXA1 S100A10 RAC2 FLNB RHOC FLNC ANXA2 S100A6 RAB5C CDC42 RAB11B CD59 S100A4 CD151
